Gene lists read by software from the paper's tables and supplementary files (Rummagene). Names were converted to human gene symbols, whatever the organism studied; row order is not kept.

Genes (28): CFL2, NCOA2, PPP1R3C, DDB1, APOC3, SH3GL2, RND2, CBX3, ALDH2, NEUROG3, IFT57, TF, PCK1, AKR1C3, AGT, C14orf119, APOC2, APOB, SAG, CYP2D6, GPHN, IL6, CD63, CHEK1, CLCN3, TFF2, NPAS2, AZI2
Column: gb-2008-9-2-r36.nxml--Gene_symbol
Caption: The oligonucleotides were purchased from MWG Biotech (Ebersberg/Muenchen, Germany); for sequence information see Table **6**  Shift-probe sequencesTCF1/HNF1APOBSERPINA1/AATAGTAPOC3CYP2D6TFALDH2APOC2PCK1NCOA2TFF2CHEK1CD63SH3GL2RND2ESRRBL1DDB1NEUROG3IL6AZI2CFL2GPHNC14orf119PPP1R3CAKR1C3NPAS2SAGCLCN3CBX3

Paper: PMC2374721
